Paper: PMC10577471 (part 2 of 2)
Gene lists read by software from the paper's tables and supplementary files (Rummagene). Names were converted to human gene symbols, whatever the organism studied; row order is not kept.

Column: 23332Supplementary-tables.xls-CERNA-Unnamed_88
Genes (8): BAZ2A, KIFC3, ORAI1, SLC30A3, SLC46A1, UMPS, USP2, ZBTB5

Column: 23332Supplementary-tables.xls-CERNA-Unnamed_89
Genes (9): CBX2, CEP85, CSNK1G2, KCNK6, MON1B, NRBP1, TMEM120A, VASP, XPO5

Column: 23332Supplementary-tables.xls-CERNA-Unnamed_90
Genes (8): BET1L, CDK2AP2, DNPEP, DUSP3, EFNB1, INCENP, MKNK1, TIMM10

Column: 23332Supplementary-tables.xls-CERNA-Unnamed_91
Genes (8): ACTR1A, CTDSPL, GLB1L2, GOLGA1, MPDU1, RPP25, SRCAP, SSRP1

Column: 23332Supplementary-tables.xls-CERNA-Unnamed_92
Genes (9): ATP11A, DHX35, ELMO2, IL1RN, MAP4K2, MBD6, NMT1, RPS6KA4, WDR33

Column: 23332Supplementary-tables.xls-CERNA-Unnamed_93
Genes (9): CCDC97, CEP164, DBF4B, DDX11, DNAJC9, GIGYF2, KIAA0930, NOS1AP, SMDT1

Column: 23332Supplementary-tables.xls-CERNA-Unnamed_94
Genes (9): ARHGAP26, BMF, GNPDA1, MANBAL, MRPL19, PAIP2B, PPT1, RPP14, SLC2A3

Column: 23332Supplementary-tables.xls-CERNA-Unnamed_95
Genes (9): CPM, ITPKB, LIMD1, MYO5C, STX1A, THBS2, THY1, TXNIP, ZMIZ1

Column: 23332Supplementary-tables.xls-CERNA-Unnamed_96
Genes (9): AHCY, ALX4, DSTYK, MTG1, NEK9, RPRD2, UAP1L1, YWHAB, ZNF609

Column: 23332Supplementary-tables.xls-CERNA-Unnamed_97
Genes (9): CDR2L, CREBRF, DYNLL2, KDM8, KLHDC4, PLXNB2, SEMA7A, TMT1A, ZER1

Column: 23332Supplementary-tables.xls-CERNA-Unnamed_98
Genes (9): ACP2, AGRN, COL6A1, HAND1, HARS1, ITGA5, MOK, OTUD5, RAB11FIP5

Column: 23332Supplementary-tables.xls-CERNA-Unnamed_99
Genes (9): CIZ1, COQ8A, EGFL7, GPR107, NUAK2, POLR1E, RNASE1, UBE2Q1, XIAP

Column: 23332Supplementary-tables.xls-CERNA-Unnamed_100
Genes (9): ANKRD34A, BTRC, C8orf33, EPS8L2, GOLGA2, HBEGF, STAC2, VASN, ZNF707

Column: 23332Supplementary-tables.xls-CERNA-Unnamed_101
Genes (8): BORCS6, CUEDC1, DDR1, DDX17, JRK, LIF, OTUB1, POLR3A

Column: 23332Supplementary-tables.xls-CERNA-Unnamed_102
Genes (7): CYB561, FKBP1A, PATZ1, PPP6R1, SNTB2, TMEM121B, TUSC2

Column: 23332Supplementary-tables.xls-CERNA-Unnamed_103
Genes (8): ATXN7L3, CXCL12, DNAJB6, MPRIP, PCLAF, PLAGL2, SLC46A3, TRAM2

Column: 23332Supplementary-tables.xls-CERNA-Unnamed_104
Genes (9): ATF6, DIAPH1, EI24, IL15RA, IL17RC, KMT2D, PDXDC1, ROR2, ZNF629

Column: 23332Supplementary-tables.xls-CERNA-Unnamed_105
Genes (9): CHMP1A, FCGRT, GPATCH3, NATD1, NUDCD3, PPARA, SLC25A23, SPATA33, TPM3

Column: 23332Supplementary-tables.xls-CERNA-Unnamed_106
Genes (9): CSRNP1, KCTD2, MYO18A, PPM1G, RABGAP1, SAMD10, SMG5, TSPAN18, UBE2O

Column: 23332Supplementary-tables.xls-CERNA-Unnamed_107
Genes (8): BAHD1, GRB10, IRAK2, MKNK2, PKDCC, RPRM, RTTN, SIN3B

Column: 23332Supplementary-tables.xls-CERNA-Unnamed_108
Genes (9): ARNT2, KLC1, MAP3K3, NEURL1B, PPM1F, RDH13, STK4, VPS4A, WDR45

Column: 23332Supplementary-tables.xls-CERNA-Unnamed_109
Genes (9): ATP6V1B2, FOXO3, IFT122, KEAP1, OTUD3, RAB3D, SIX5, SMPD4, TATDN2

Column: 23332Supplementary-tables.xls-CERNA-Unnamed_110
Genes (9): CDH13, FAM32A, LDLRAD3, RGMA, STX6, TADA2B, TRIM3, TTLL5, UBQLN4

Column: 23332Supplementary-tables.xls-CERNA-Unnamed_111
Genes (9): E2F2, EXTL3, FGD1, KLF16, MSN, SCARB1, SLC26A1, TMEM43, TMEM51

Column: 23332Supplementary-tables.xls-CERNA-Unnamed_112
Genes (9): C3orf52, CHTF8, FDXR, IGSF8, LPIN3, POMT2, PPIL2, SCRN1, SMG1

Column: 23332Supplementary-tables.xls-CERNA-Unnamed_113
Genes (9): CLUH, CNOT1, HRAS, PLXNB1, PPP1R16B, PYGO2, TNRC6B, TSEN2, TXNL4B

Column: 23332Supplementary-tables.xls-CERNA-Unnamed_114
Genes (8): COPS7B, CRTC2, GTPBP2, HDAC7, MIDN, MYPOP, RNF157, ZFYVE27

Column: 23332Supplementary-tables.xls-CERNA-Unnamed_115
Genes (9): BCL2L1, CD74, DDOST, DEDD, FAM174B, GAK, MAPT, SEMA4C, TIMM13

Column: 23332Supplementary-tables.xls-CERNA-Unnamed_116
Genes (9): KCNN4, LRP10, LYSMD4, NABP2, PCGF2, PHLPP2, RGS3, TET3, TK1

Column: 23332Supplementary-tables.xls-CERNA-Unnamed_117
Genes (9): DVL2, ESPN, IFFO2, M6PR, POLE4, RAPH1, TARBP1, TIMCC, ZNF697

Column: 23332Supplementary-tables.xls-CERNA-Unnamed_118
Genes (9): ALDH3B1, CDCA5, ERMP1, KHNYN, MED15, MYO18A, PHGDH, SPATA2, ST3GAL2

Column: 23332Supplementary-tables.xls-CERNA-Unnamed_119
Genes (9): AMBRA1, CINP, DPP9, GLIS3, MAMLD1, SAPCD2, SIRT5, TSPAN14, XPNPEP3

Column: 23332Supplementary-tables.xls-CERNA-Unnamed_120
Genes (9): ARFRP1, LAMTOR1, SYNPO, TBP, TMEM168, TMEM54, TRIM32, WDFY1, XPC

Column: 23332Supplementary-tables.xls-CERNA-Unnamed_121
Genes (9): CCDC137, CENPB, EPHA4, GPX2, LDLRAP1, PHETA1, SFXN2, WDCP, ZNF212

Column: 23332Supplementary-tables.xls-CERNA-Unnamed_122
Genes (9): CCDC9B, DCAF10, HNRNPUL1, NEUROG2, RAB11FIP1, SH2D3C, SLCO3A1, TMEM25, ZNF740

Column: 23332Supplementary-tables.xls-CERNA-Unnamed_123
Genes (9): INSR, MRPL10, MTMR3, NRSN2, PBXIP1, POM121, PVRIG, RBM14-RBM4, ZHX3

Column: 23332Supplementary-tables.xls-CERNA-Unnamed_124
Genes (9): ANKRD52, ARFGAP2, CNN2, MCRIP1, PCNX1, SFMBT2, SLC29A2, SMAP2, ZKSCAN1

Column: 23332Supplementary-tables.xls-CERNA-Unnamed_125
Genes (8): AMOTL1, APMAP, DISC1, E2F1, FAM222B, FEZ2, FGF5, MRTO4

Column: 23332Supplementary-tables.xls-CERNA-Unnamed_126
Genes (8): BCL2, CMTM3, MAPK3, POGZ, RAB5C, RERE, STK38, ZSWIM4

Column: 23332Supplementary-tables.xls-CERNA-Unnamed_127
Genes (9): ABHD14B, ASXL1, BMP8B, CALCOCO1, GOLGB1, LTAP1, PIGS, POFUT1, STK35

Column: 23332Supplementary-tables.xls-CERNA-Unnamed_128
Genes (9): ARRB1, GRK2, MRRF, MXD4, NDOR1, NHLRC3, PKD1, PRKACA, RAB39B

Column: 23332Supplementary-tables.xls-CERNA-Unnamed_129
Genes (8): ALPK3, ARK2N, EXOC4, IP6K1, NINJ1, RASSF3, ST3GAL5, TOR1A

Column: 23332Supplementary-tables.xls-CERNA-Unnamed_130
Genes (9): DNHD1, KDM2A, MAPK1, MORF4L1, PACS1, PARP14, PDE1C, RPL32, VAMP1

Column: 23332Supplementary-tables.xls-CERNA-Unnamed_131
Genes (9): BHLHE40, CMIP, FAM168B, JMJD4, KIRREL1, MYORG, NEO1, POLM, PRAF2

Column: 23332Supplementary-tables.xls-CERNA-Unnamed_132
Genes (9): ACER3, CADM1, CAMK2G, CDK12, EDC3, LETM1, RPS23, SLC22A23, SLC43A3

Column: 23332Supplementary-tables.xls-CERNA-Unnamed_133
Genes (9): CEP170B, DENND2B, EIF4G3, MEX3A, NSD2, OXSR1, POLDIP3, POLR2E, TRIM11

Column: 23332Supplementary-tables.xls-CERNA-Unnamed_134
Genes (8): C11orf68, MRPL27, PIM3, PLA2G15, PTPA, TEAD1, UBTF, VCL

Column: 23332Supplementary-tables.xls-CERNA-Unnamed_135
Genes (9): ADGRG1, ALDH3A2, AMOTL2, ASL, ATXN1L, GTF3C2, LFNG, NRARP, ZNF783

Column: 23332Supplementary-tables.xls-CERNA-Unnamed_136
Genes (9): ACAD9, CTIF, DUSP2, GABBR1, GPX3, RAB5B, RBBP5, SCARF1, SEL1L

Column: 23332Supplementary-tables.xls-CERNA-Unnamed_137
Genes (9): CEMIP2, HEG1, ITGB4, LZTS3, POPDC1, RUBCN, TANC2, TAOK3, TMEM63B

Column: 23332Supplementary-tables.xls-CERNA-Unnamed_138
Genes (9): ARHGAP1, BAP1, BIRC5, CELSR2, CRP, DENND5B, PODXL, SNX33, ZMIZ2

Column: 23332Supplementary-tables.xls-CERNA-Unnamed_139
Genes (9): C2orf68, CD2BP2, CTDSP2, MTF1, PLXNA1, RPL27A, SEMA3B, SLC25A22, SMG7

Column: 23332Supplementary-tables.xls-CERNA-Unnamed_140
Genes (9): CRTC3, DNAJC5, IHH, KIAA0513, MLLT6, PHC2, PHF23, SLC38A12, TEAD2

Column: 23332Supplementary-tables.xls-CERNA-Unnamed_141
Genes (9): CNIH2, COL1A1, NEURL4, PHACTR4, PLEKHA6, RAVER1, SOX7, ZBTB7B, ZZEF1

Column: 23332Supplementary-tables.xls-CERNA-Unnamed_142
Genes (9): CDH1, CDH5, CNOT12, COG5, GRN, PITPNA, RFLNB, RSL1D1, TXN2

Column: 23332Supplementary-tables.xls-CERNA-Unnamed_143
Genes (9): BCL2L11, CANT1, EMC3, ERF, LONP2, PACS2, RTF1, SPIN3, SUSD6

Column: 23332Supplementary-tables.xls-CERNA-Unnamed_144
Genes (9): ATG7, CSNK1G1, HIF1AN, PMEPA1, SERPINE1, SLC45A4, SMOC1, SMUG1, TTPAL

Column: 23332Supplementary-tables.xls-CERNA-Unnamed_145
Genes (9): ABAT, ACSS2, ENSA, ING4, NOTCH2, PDGFB, RNH1, SRF, TYRO3

Column: 23332Supplementary-tables.xls-CERNA-Unnamed_146
Genes (9): BCL7A, DCLRE1B, EYA3, IFNAR1, IRF9, NPM3, PRX, SELENON, SMAD3

Column: 23332Supplementary-tables.xls-CERNA-Unnamed_147
Genes (9): BCL9L, CSNK1D, DOCK5, DPYSL3, PITPNM2, PRMT2IP, TMEM120B, UGGT1, VANGL1

Column: 23332Supplementary-tables.xls-CERNA-Unnamed_148
Genes (9): C1orf115, CYP26B1, OCLN, PLXND1, PUDP, RPUSD1, TMEM268, TRAF4, ZBTB46

Column: 23332Supplementary-tables.xls-CERNA-Unnamed_149
Genes (9): ANKRD40, BRF2, DAZAP2, EN2, HYAL2, MAPK9, SLC23A2, STXBP1, TOM1

Column: 23332Supplementary-tables.xls-CERNA-Unnamed_150
Genes (9): ERICH1, FKBP5, FOXP4, NR2C2AP, POLR1A, RBM33, RNF213, SSU72, ZSCAN22

Column: 23332Supplementary-tables.xls-CERNA-Unnamed_151
Genes (9): CAVIN1, CHKB, DAP, MAN2B1, NIBAN2, RAPGEFL1, SLC6A6, TRIM65, ZSWIM1

Column: 23332Supplementary-tables.xls-CERNA-Unnamed_152
Genes (9): CGN, FUT4, GBF1, HSPG2, LAMA3, NECTIN1, SLC25A19, SP5, TCN2

Column: 23332Supplementary-tables.xls-CERNA-Unnamed_153
Genes (9): ARL16, BAG1, CHMP6, CTTN, GOLGA7B, LSM7, NPTX1, PMM1, RAB8A

Column: 23332Supplementary-tables.xls-CERNA-Unnamed_154
Genes (8): CBFA2T3, CYTH1, EGR3, GRB7, MRPL12, PEX6, TMEM150A, TMEM250

Column: 23332Supplementary-tables.xls-CERNA-Unnamed_155
Genes (9): EEIG1, EMP2, GC, ILRUN, LRRC45, MGRN1, POLR2F, SLC9B2, TMEM87B

Column: 23332Supplementary-tables.xls-CERNA-Unnamed_156
Genes (9): AKAP13, B4GALT2, DAPK3, DLG4, EXOSC1, FAM3A, IL33R, NEK8, ZNF618

Column: 23332Supplementary-tables.xls-CERNA-Unnamed_157
Genes (9): ACSL5, AP2A1, C6orf141, ESRP2, LRRC61, METTL14, PHF20, PHLDB3, SCAP

Column: 23332Supplementary-tables.xls-CERNA-Unnamed_158
Genes (6): ACACA, KATNAL1, NECAP1, NPHP4, PTPRJ, SV2A

Column: 23332Supplementary-tables.xls-CERNA-Unnamed_159
Genes (9): ALG3, CDC42BPB, CTSA, CTTNBP2NL, ERLIN2, PTGFRN, PWWP2B, USB1, ZNF304

Column: 23332Supplementary-tables.xls-CERNA-Unnamed_160
Genes (9): AEN, ALDH1B1, MAZ, NHSL3, PHRF1, PTDSS2, RPS6KB2, SLC27A1, TBC1D25

Column: 23332Supplementary-tables.xls-CERNA-Unnamed_161
Genes (9): ARL4C, ELFN2, MIGA2, OGG1, PCDH1, PNPLA2, SH3GLB2, TMEM11, TMUB2

Column: 23332Supplementary-tables.xls-CERNA-Unnamed_162
Genes (9): DCTN1, GIMAP5, PHB1, PPIF, PSMC4, RAB12, TOMM40L, ZDHHC18, ZYX

Column: 23332Supplementary-tables.xls-CERNA-Unnamed_163
Genes (9): DFFA, GIMAP1-GIMAP5, HAS1, POLD3, PPP1R9B, QSOX1, SPPL3, THSD4, ZNFX1

Column: 23332Supplementary-tables.xls-CERNA-Unnamed_164
Genes (9): ATG14, CCL8, CDK2, CIRBP, FMNL3, MRPL43, TRIM35, UBE3B, WDR82

Column: 23332Supplementary-tables.xls-CERNA-Unnamed_165
Genes (9): CDCA7L, CRTAP, FOXM1, ICOSLG, MFNG, NDUFB10, NUDT5, SLC25A37, TNPO2

Column: 23332Supplementary-tables.xls-CERNA-Unnamed_166
Genes (9): DNAJB2, FKBP15, L1CAM, MVP, NOD1, PSMF1, RUNDC1, SEMA4B, SMYD5

Column: 23332Supplementary-tables.xls-CERNA-Unnamed_167
Genes (9): DOK7, NR1D1, PPME1, SERTAD3, SLC71A2, SNX27, UBL4A, VASH1, ZNF76

Column: 23332Supplementary-tables.xls-CERNA-Unnamed_168
Genes (9): DGCR2, FOXK2, GNA12, HES5, LRRC8A, PALD1, PRKX, SDHAF2, ZDHHC3

Column: 23332Supplementary-tables.xls-CERNA-Unnamed_169
Genes (9): C1orf21, HTRA1, LAMC3, MLYCD, PA2G4, PIM1, PLEKHJ1, TBKBP1, WNT5B

Column: 23332Supplementary-tables.xls-CERNA-Unnamed_170
Genes (9): ARHGAP35, COPA, CYBC1, EHMT1, FANCC, LARS1, SEC16A, SUGP2, TLX1

Column: 23332Supplementary-tables.xls-CERNA-Unnamed_171
Genes (9): ANKRD13B, C1orf226, COMMD7, DGCR6L, FURIN, RNF123, SGMS1, SPOUT1, STAT3

Column: 23332Supplementary-tables.xls-CERNA-Unnamed_172
Genes (8): MISP, NFATC2IP, PCSK7, PPOX, SNRPD3, TRIM66, TSPYL2, ZNF605

Column: 23332Supplementary-tables.xls-CERNA-Unnamed_173
Genes (7): AK4, AP1B1, B3GALT2, FKBP1C, IBA57, LMOD1, PIK3R1

Column: 23332Supplementary-tables.xls-CERNA-Unnamed_174
Genes (7): BRD1, CDK16, KHK, MDM4, PEX5, PVR, STAC3

Column: 23332Supplementary-tables.xls-CERNA-Unnamed_175
Genes (7): MAP2K7, POLR3H, SLC6A9, SLC7A6, SYVN1, TM7SF2, YEATS2

Column: 23332Supplementary-tables.xls-CERNA-Unnamed_176
Genes (8): APOL3, CAMTA2, NUDT8, RALGPS1, SLC19A1, SREBF1, TSPAN33, TTC19

Column: 23332Supplementary-tables.xls-CERNA-Unnamed_177
Genes (9): ADGRL1, LPIN2, LRRC14, NCBP2AS2, NOCT, PEX26, PLEKHG5, PTGES, TBC1D2B

Column: 23332Supplementary-tables.xls-CERNA-Unnamed_178
Genes (9): AAK1, CBL, CES1, CIPC, CYB561D1, KIF21B, MRPL49, MYO1E, PDPK1

Column: 23332Supplementary-tables.xls-CERNA-Unnamed_179
Genes (9): FOXK1, IRAK1, KDM4B, NECTIN2, NFYC, RETREG2, TSPAN17, TUBGCP4, UBXN7

Column: 23332Supplementary-tables.xls-CERNA-Unnamed_180
Genes (8): E2F3, ERBB2, IGFBP4, JARID2, NDST1, SLC1A5, TERF2IP, ZMYM3

Column: 23332Supplementary-tables.xls-CERNA-Unnamed_181
Genes (9): CD8A, CD93, EIF4H, ERGIC1, FXR2, GPD1, ITGA3, NCDN, ZSCAN26

Column: 23332Supplementary-tables.xls-CERNA-Unnamed_182
Genes (9): ACVR2B, AMIGO1, AP2B1, DET1, GALC, IMPDH1, RAPGEF1, SDC1, TRIM14

Column: 23332Supplementary-tables.xls-CERNA-Unnamed_183
Genes (8): ANAPC15, ANKS1A, CDK10, PMM2, PRKCB, RAP1GAP2, STX3, TMEM106A

Column: 23332Supplementary-tables.xls-CERNA-Unnamed_184
Genes (8): AP1S1, CACNA1G, NAT10, NLE1, PLSCR3, RABL6, RTN2, VEGFA

Column: 23332Supplementary-tables.xls-CERNA-Unnamed_185
Genes (8): AARS2, ACTR1B, ATG2A, NRXN2, PSMD9, TLN2, TOR4A, VAMP2

Column: 23332Supplementary-tables.xls-CERNA-Unnamed_186
Genes (8): AP3D1, CYP4A22, ERP29, IGF2BP1, PDZD11, PLD2, SETD4, SREBF2

Column: 23332Supplementary-tables.xls-CERNA-Unnamed_187
Genes (8): ATP10A, HOXA10, MAP3K11, MTG2, PXN, SLC30A10, SPECC1L, TULP3

Column: 23332Supplementary-tables.xls-CERNA-Unnamed_188
Genes (8): ARC, ATRAID, ERC1, FKBP10, GEMIN7, HIC2, MIER2, PRR29

Column: 23332Supplementary-tables.xls-CERNA-Unnamed_189
Genes (8): ACACB, GRK3, GSK3B, LRRD1, SLC1A4, VPS53, WDR19, WIZ

Column: 23332Supplementary-tables.xls-CERNA-Unnamed_190
Genes (8): DPYSL5, GNS, PSME3, RPH3AL, TIMP3, UBE2Z, ULK1, UNG

Column: 23332Supplementary-tables.xls-CERNA-Unnamed_191
Genes (8): ACVR1B, CHRD, DNAJA3, FAM234A, LDOC1, SKI, TUB, XXYLT1

Column: 23332Supplementary-tables.xls-CERNA-Unnamed_192
Genes (8): AP5S1, CCDC85C, CLASP1, GALK1, MAFK, NAGA, OSBPL10, SLC25A42

Column: 23332Supplementary-tables.xls-CERNA-Unnamed_193
Genes (7): ASB6, BRD4, GTSE1, SURF4, TNFAIP1, UNC119B, UNC93B1

Column: 23332Supplementary-tables.xls-CERNA-Unnamed_194
Genes (8): ANKFY1, BAK1, DNM2, DTYMK, GFOD1, PAFAH2, REXO1, SYNGAP1

Column: 23332Supplementary-tables.xls-CERNA-Unnamed_195
Genes (7): ENO2, MAP2K3, PPP1R13B, TMEM184A, TPRG1L, TRAPPC14, TRIM62

Column: 23332Supplementary-tables.xls-CERNA-Unnamed_196
Genes (7): FHIP2B, ITM2C, PABPN1, PIK3R2, RNPEPL1, SLC25A10, STARD7

Column: 23332Supplementary-tables.xls-CERNA-Unnamed_197
Genes (6): ADAMTSL5, KIAA1191, NCKAP5L, PTPN1, SNX19, TMEM259

Column: 23332Supplementary-tables.xls-CERNA-Unnamed_198
Genes (7): ADAM19, ANKRD11, ARF1, FAM89B, INF2, MAPKBP1, PPP1R12B

Column: 23332Supplementary-tables.xls-CERNA-Unnamed_199
Genes (7): FRMD8, MGLL, PIP4K2B, RNPS1, SLC35A4, SOX11, SYS1

Column: 23332Supplementary-tables.xls-CERNA-Unnamed_200
Genes (8): ATP6V0B, C5orf24, GID4, MESD, MIDEAS, PDPR, PTPRF, VPS37C
